Paper: PMC5862611
Source: Rummagene, which extracts columns of genes from supplementary tables. Genes are given as human symbols even where the study used another organism, and not in the table's order.

Column: oncotarget-09-13733-s002.xlsx-LC26-RTL_170-Ensembl
Caption: in the expression level of the genes residing in the areas affected by CNVs (**Supplementary Tables 2**)
Genes (177): CBARP, POLR2E, PWWP3A, RNF126, CIRBP, TMCO2, ELANE, C2CD4C, UTY, ORM2, RBMY1E, PCDH11Y, MISP, RBMY1D, VCY1B, FRG2B, SPMAP2, FAM174C, KDM5D, OR4M1, RLF, ARID3A, AZU1, HES3, ARHGAP45, GZMM, SHC2, CRLF2, MED16, USP9Y, UTF1, MIER2, OR4K13, OR4K15, MFSD2A, ZMPSTE24, HES2, CIMAP1D, PPT1, MAGEL2, DHRSX, AMELY, NIPA2, RBMY1J, TBL1X, HSFY1, SPRN, ASMT, NLGN4Y, INPP5A, OR4K1, ADGRA1, ORM1, COL27A1, IL3RA, PRKX, OR4K2, SMAP2, OR4N2, OR4M2B, DDX3Y, VCY, CSF2RA, NKX6-2, TMSB4Y, RBMY1B, SNRPN, MIDN, KIF12, OR4N4, APC2, NRG2, PRG2, SYCE1, ATP5F1D, PPIAL4A, OR4K5, PCSK4, TSPY2, CHD5, GRIN3B, ZBED1, ECHS1, TNFRSF25, NBPF9, MADCAM1, C19orf25, GPX4, MKRN3, FGF22, CDC34, RPS15, CAP1, GPR153, KISS1R, ZNF511, RPS4Y1, SBNO2, OR11H12, RBMY1F, CCNB1IP1, WDR18, ASMTL, OR11H6, CXADR, EFNA2, VENTX, P2RY8, OR11G2, PRAP1, TGIF2LY, NBPF15, TTC5, COL9A2, PLCXD1, CNN2, LRRC27, TMEM259, POTEM, OR11H4, STK11, PLEKHG5, MST1, COL5A3, RPL22, DAZAP1, PTBP1, KNDC1, FSTL3, PPP2R3B, ZFY, GAMT, SRY, RNF207, PALM, OR4N5, ESPN, POLRMT, PWWP2B, OR4K14, PLPPR3, RBMY1A1, CDY2A, SEC22B, ADAM8, NDUFS7, POTEB, HSFY2, NIPA1, CDY2B, OR4L1, BSG, NBPF1, ABCA7, CALY, PRY, OR4Q3, HYDIN, GTPBP6, SLC25A6, CYP2E1, SHOX, CROCC, TUBGCP2, NDN, STK32C, PRTN3, TSPY3, OR4K17, ACOT7, ICMT, PAOX, HCN2, CFD, EIF1AY, TSPY1, TBL1Y

Column: oncotarget-09-13733-s002.xlsx-LC26-RTL_170-gene
Caption: in the expression level of the genes residing in the areas affected by CNVs (**Supplementary Tables 2**)
Genes (190): TBL1X, PCSK4, KISS1R, POTEG, KNDC1, NBPF11, SLC25A6, DAZAP1, SPMAP2, VCY, NIPA2, ECHS1, TTC5, PPP2R3B, PRKX, OR11H12, RPL22, CRLF2, HES2, PALM, NBPF10, LRRC27, PRG2, TUBGCP5, C2CD4C, NBPF20, TMCO2, NLGN4Y, DDX3Y, CYFIP1, GPR153, HES3, CALY, GOLGA6L6, TMSB4Y, PPT1, STK32C, TSPY1, DHRSX, OR4K5, POLRMT, CXADR, NDN, RBMY1D, KIF12, PTBP1, VENTX, NBPF14, MTG1, RPS4Y1, EIF1AY, ZFY, OR4K14, EFNA2, RNF207, GAMT, OR4N5, COL9A2, OR11G2, UTF1, ADGRA1, CYP2E1, PRTN3, MST1, MAGEL2, VCY1B, NBPF8, GRIN3B, CDY2A, ATP5F1D, MADCAM1, APC2, OR11H6, ACOT7, PLEKHG5, MFSD2A, INPP5A, TNFRSF25, CHD5, OR4M1, OR4N4, CAP1, RUMY4, SYCE1, OR4L1, CIRBP, NBPF15, SHOX, CROCC, UTY, MED16, OR4N2, FAM174C, NDUFS7, RNF126, HYDIN, PAOX, KDM5D, CDY2B, ADAM8, MISP, CCNB1IP1, MKRN3, PLPPR3, CIMAP1D, PCDH11Y, RBMY1B, GPX4, PLCXD1, OR4K2, ESPN, CNN2, ABCA7, FGF22, ASMT, ASMTL, ZMPSTE24, PPIAL4G, AMELY, HSFY2, NKX6-2, MIDN, OR4Q3, STK11, AZU1, ELANE, HSFY1, USP9Y, OR4K17, TGIF2LY, PRAP1, SMAP2, ORM2, C19orf25, OR4K13, ARHGAP45, RPS4Y2, CSF2RA, OR4K1, PDE4DIP, RLF, SEC22B, IL3RA, GOLGA6L1, HCN2, P2RY8, BSG, TMEM259, OR4K15, CBARP, POLR2E, TBL1Y, MIER2, OR4M2, CFD, FRG2B, GZMM, CDC34, ARID3A, ICMT, NIPA1, RPS15, RBMY1A1, NRG2, ZBED1, RBMY1F, SPRN, TSPY3, GTPBP6, SRY, WDR18, POTEB, SBNO2, RBMY1E, SNURF, TUBGCP2, NBPF1, OR11H4, RBMY1J, ZNF511, PPIAL4A, FSTL3, ORM1, COL5A3, SHC2, SNRPN, TSPY2, COL27A1, PWWP2B, PRY

Column: oncotarget-09-13733-s004.xlsx-LCAS-RTL_138-Ensembl
Caption: expression level of the genes residing in the areas affected by CNVs (Supplementary Tables 2-**4**)
Genes (130): MYADML2, ZNF16, DDX11, PKD1, RPL8, ASAP1, ATG9B, CLEC2D, ANAPC11, MAPK12, TAOK1, MAFG, APC2, GRN, ANKRD13B, TSC2, PYCR1, FASN, FAHD2A, RDH8, SIGIRR, ANKRD36B, MISP, POLRMT, ZNF853, TRIM43, CORO6, FAM50A, SCYL1, LRRC24, GPAT2, ZNF250, MAPK11, PZP, INTS6L, IFITM3, RFNG, FGF22, ACSM2B, ZNRD2, IRX5, B4GALNT4, RAC3, SLC33A2, GIT1, EPHA2, RECQL4, LRRC45, CT45A5, FSTL3, KCNK7, BSG, PRAM1, EHBP1L1, GPT, ZDHHC4, CASKIN1, FAM131C, RAB26, ITGA2B, ZNF517, SPTBN5, IFITM1, ZNF414, ABHD15, MUC4, MAP3K11, CLCNKB, ASPSCR1, P4HB, ABCB8, DCXR, LTBP3, NOS3, PTBP1, ACSM5, ACSM2A, INTS15, TP53I13, GP1BB, NOTUM, RNF126, IRX3, BMI1, C8orf82, PLXNA3, PKP3, SAGE1, GPS1, COL5A3, C8orf33, PPP1R16A, IFITM2, GRID2IP, LRRC14, CENPX, PLPPR3, PLXNB2, FAM171A2, NPB, RPS15, GDI1, CYRIB, ARHGDIA, HCN2, ZNF34, TBX1, DUS1L, KLRB1, FAM89B, SIRT7, C19orf25, SHFL, IRX6, GSDMC, COMMD3, PCSK4, RPGRIP1L, TRAF7, FTO, PCYT2, PALM, ZNF251, CLCNKA, ZNF7, PRG2, GDI2, ADCY8, ATP6AP1, COMMD5

Column: oncotarget-09-13733-s004.xlsx-LCAS-RTL_138-gene
Caption: expression level of the genes residing in the areas affected by CNVs (Supplementary Tables 2-**4**)
Genes (134): MAPK12, PRAM1, PLXNB2, B4GALNT4, ANKRD13B, RECQL4, SIGIRR, RAB26, FAM171A2, C19orf25, MYADML2, ABHD15, ZNF251, LRRC14, APC2, BMI1, MISP, ANKRD36B, CT45A5, TRIM43, RPS15, POLRMT, CASKIN1, RFNG, IFITM2, GP1BB, FSTL3, MAP3K11, MAPK11, SLC33A2, PTBP1, DUS1L, CLEC2D, PLXNA3, P4HB, GIT1, TAOK1, ZNF16, ACSM2A, C8orf33, LRRC24, CT45A2, ACSM2B, TRAF7, ZNF853, EHBP1L1, FAM89B, PCSK4, PALM, BSG, IFITM3, CT45A6, ANAPC11, FASN, CYRIB, FAHD2A, CLCNKB, FGF22, ITGA2B, ZNF34, SIRT7, RPGRIP1L, KCNK7, GDI1, SPTBN5, GPS1, FAM131C, MUC4, HCN2, LRRC45, RAC3, ZNF414, ATG9B, MYO1F, GPT, GRN, ZDHHC4, RDH8, PKP3, ACSM5, ZNRD2, RPL8, MAFG, CT45A1, COL5A3, TP53I13, SHFL, GPAT2, CT45A3, LTBP3, NOTUM, ASAP1, C8orf82, SCYL1, FAM50A, NOS3, FTO, PKD1, ARHGDIA, CLCNKA, ASPSCR1, DDX11, ATP6AP1, CORO6, GRID2IP, ZNF517, PCYT2, TSC2, NPB, PZP, KLRB1, PRG2, PYCR1, DCXR, ADCY8, IRX5, GDI2, PPP1R16A, ABCB8, INTS6L, COMMD3, SAGE1, IRX6, COMMD5, GSDMC, TBX1, INTS15, IRX3, ZNF250, RNF126, IFITM1, PLPPR3, EPHA2, ZNF7

Column: oncotarget-09-13733-s003.xlsx-LC25-RTL_293-Ensembl
Genes (260): EFNA2, MRPL41, SPRN, CPNE7, MTA1, PCDHGB3, PCDHB11, BSG, GLI4, CYSRT1, CHLSN, PCDHGA2, SPG7, DAZAP1, UTF1, PCDHB1, ECHS1, PSMG3, ALPK1, PCDHGA12, ABCA2, PCDHAC1, PCDHA11, MED16, MIDN, PCDHA4, ARID3A, ANAPC2, PYCR3, PCDHGA4, GPER1, CFD, PACS2, HOXD10, NUDT14, NAPRT, PCDHB9, STPG3, EEF1D, KNDC1, INF2, PCDHA13, INTS1, RNF208, SPATA2L, PCDHA12, MAN1B1, CHMP1A, MAFA, SYCE1, DEF8, GSDMD, MRM2, PTBP1, STK11, TMEM121, PCDHB2, CBARP, TAF7, ANK2, HOXD12, TMEM184A, HOXD13, GPR132, CNN2, MISP, ANKRD13B, GAMT, ASB16, NKX6-2, SBNO2, INPP5A, TCF25, POLRMT, PCDHB6, PLCXD1, ZNF511, DNAAF5, PCDHGA8, UBTF, FAM20C, COX5B, DPP7, ZFAND2A, CEP170B, NUDT1, AZU1, PRKAR1B, ABCA7, LRRC26, PLPPR3, ADAM8, BTBD6, SPIRE2, SLC25A2, PCDHGB6, PCDHGA7, PCDHB5, PCDHGB7, TAOK1, ZNF696, PCDHB15, PCDHA9, PCDHA1, GRIN1, GRN, PCDHGC4, ZBTB42, HOXD1, CYP2E1, PDGFA, MICALL2, MAFK, AHNAK2, PITX2, CRIP2, VENTX, PCDHA2, FUT7, AP1AR, CIRBP, TP53I13, PCDHGC3, TMEM259, DPH7, TMEM203, MC1R, PCDHAC2, SLC34A3, PCDHA5, NEUROG2, CORO6, PCSK4, PNPLA7, PCDHA7, PCDHB8, PCDHB12, PCDHB14, PRTN3, NELFB, HOXD8, ELFN1, CDCA4, ZGRF1, FANCA, PCDHA8, ZNF778, SLC25A39, ANKRD36B, COX19, PCDHB13, PCDHA3, PCDHGA6, ATXN7L3, TUBGCP2, TEDC1, ZNF623, GRIN3B, RPL13, FAM174C, PCDHGB1, PRAP1, PCDHGA10, PCDHB10, SSNA1, HOXD4, HOXD3, KISS1R, BRF1, RUNDC3A, MAD1L1, ME1, MTX2, SNX8, FAM171A2, PCDHGB2, FRG2B, ARHGAP45, GFUS, ANKRD36, PLD4, PCDHB4, PCDHGB4, UAP1L1, PCDHA10, NOXA1, GIT1, RNF126, ARRDC1, CIMIP2A, RHPN1, NRARP, LARP7, FSTL3, ITGA2B, POLR2E, EVX2, SPATA33, PRG2, TIGD5, PCDHGC5, DPEP1, APC2, PCDHB3, FGF22, ABHD15, C19orf25, ATP5F1D, DBNDD1, HCN2, PCDHGA11, ZC3H3, PCDHGA5, MROH6, EXD3, PCDHGA3, NDOR1, PALM, TOP1MT, ADGRA1, HOXD11, CYP2W1, GPR146, PWWP3A, GTPBP6, JAG2, PCDHGA9, PCDHA6, GPX4, SSH2, HOXD9, CLBA1, ZMYND19, CLIC3, ZNF276, ELANE, UNCX, NSMF, CDH15, PCDHB7, ZMAT2, WDR18, TUBB3, TIFA, RPS15, CALY, PCDHGA1, CDK10, NDUFS7, PAOX, ANKRD11, ADAP1, PPP2R3B, ENTPD8, NPDC1, ENTPD2, DDX11, EPPK1, TMUB2, FAM241A

Column: oncotarget-09-13733-s003.xlsx-LC25-RTL_293-gene
Genes (270): ALPK1, HOXD1, MED16, CRIP2, COX5B, PCDHB9, BSG, PLCXD1, TOP1MT, FAM171A2, ZNF778, NRARP, NUDT1, ATP5F1D, SPG7, SLC34A3, PSMG3, DAZAP1, TAF7, MAPK15, UBTF, WDR18, MTX2, CHLSN, CLBA1, PCDHGA7, DPEP1, ZNF696, PALM, CYP2W1, ITGA2B, RPL13, POLRMT, GTPBP6, SACK1H, PRAP1, PCDHGA2, MRPL41, MICALL2, FAM174C, NUDT14, PCDHGC3, PCDHA10, ZBTB42, SLC25A2, PAOX, PCDHB3, SPATA33, PCDHGA8, RNF126, DBNDD1, MC1R, ELFN1, GFUS, PCDHGA6, PCDHGA9, MRM2, DDX11, CNN2, CRIP1, PCDHAC1, RNF208, PCDHB6, SBNO2, ANKRD36, EEF1D, CIRBP, CYP2E1, SYCE1, TCF25, ZNF623, PCDHGB6, PCDHA1, HOXD11, MISP, ANK2, ADGRA1, PCDHGA4, FAM20C, KISS1R, GRIN1, PNPLA7, PACS2, PITX2, ZNF511, PCDHGA11, PCDHA4, PLD4, PCDHB11, GLI4, GPR146, PCDHA11, PCDHA8, TUBB3, ZNF707, NRBP2, PDGFA, PCDHA3, MAFA, RHPN1, FANCA, PCDHB8, TMEM259, MTG1, PYCR3, GPER1, PCDHGC4, TUBGCP2, PCDHGA12, ZFAND2A, C19orf25, FSTL3, CDK10, GRN, PRG2, TIFA, CEP170B, STK11, STPG3, CBARP, CDH15, PCDHA7, DEF8, AHNAK2, MROH6, MAN1B1, EPPK1, VENTX, SPATA2L, PCDHB12, INPP5A, FUT7, JAG2, LRRC26, EFNA2, NDUFS7, MAD1L1, CLIC3, PPP2R3B, PCDHB10, PUF60, PRKAR1B, MAFK, APC2, PCDHA6, TMEM121, TEDC1, GPR132, TIGD5, FAM241A, PCDHB14, SCRIB, ABCA2, AP1AR, ANAPC2, ADAM8, ME1, UTF1, GPIHBP1, PCDHGA10, DPP7, BTBD6, ABHD15, PCDHGA1, PCDHB2, PCDHB13, PCDHGA5, ANKRD11, HOXD12, GSDMD, SPIRE2, NAPRT, SNX8, DPH7, RUNDC3A, SSNA1, PCDHB1, RPS15, ENTPD8, PCSK4, PCDHA9, PCDHGB7, CYSRT1, GIT1, EVX2, CORO6, PLPPR3, CALY, SPRN, HCN2, NDOR1, ATXN7L3, PCDHA13, ARRDC1, CFD, HOXD3, POLR2E, ECHS1, CPNE7, PCDHB16, MIDN, PCDHAC2, HOXD9, AZU1, ZMAT2, TMEM203, PCDHGC5, ARID3A, PCDHB15, ARHGAP45, ELANE, CHMP1A, ANKRD13B, FRG2B, LARP7, ZMYND19, PTBP1, ZNF276, UAP1L1, MTA1, ADAP1, NEUROG2, NELFB, ANKRD36B, GAMT, CDCA4, ENTPD2, BRF1, CIMIP2A, COX19, PCDHGB1, DNAAF5, HOXD4, ABCA7, SSH2, PCDHB7, TP53I13, PCDHGA3, PCDHA12, FGF22, UNCX, TAOK1, TMUB2, PCDHGB4, PRTN3, NOXA1, NPDC1, PCDHGB2, HOXD8, GPX4, SLC25A39, NKX6-2, HOXD10, PCDHA2, PCDHGB3, ASB16, ZC3H3, PCDHB5, KNDC1, TMEM184A, PCDHB4, ZGRF1, GRIN3B, INF2, ZFP41, HOXD13, EXD3, NSMF, PCDHA5, INTS1

Column: oncotarget-09-13733.nxml--Gene
Caption: conceivable that some of these genes play a role in the function of BTICs [**1**]  BTIC gene signature verified by RT-PCR on RG and TCLs second-generation neurospheresBTIC maintenanceBLBPVimentin (similar)Sox2 (similar)Nestin (similar)OCT3/4CD44MYCCOTX2NR2F1 (down)PRAMEHEY1Elongin CANXA1EPHA3NRP1Epigenetic regulatorsKDM4cKDM5bKDM5cHDAC9ProliferationMAXMINA53EMP1EMP3TGFB1ANXA2GTF2H1Migration-InvasionENO1CTSCLOXMALT1TRX1Tumor suppressorsTP53 (down)TRIM22DKK3Anti-apoptosisPEA15HumaninMetabolismCAV1ACAD11ACSL3PPATGARTALDOAGLS
Genes (31): CTSC, GTF2H1, HDAC9, ACAD11, GLS, GART, LOX, RIOX2, ANXA1, ENO1, OTX2, MALT1, EPHA3, CD44, PEA15, NRP1, HEY1, DKK3, ANXA2, MYC, FABP7, ALDOA, TRIM22, MAX, EMP3, PRAME, PPAT, CAV1, ACSL3, EMP1, TGFB1
